Paper: PMC3237539
Source: Rummagene, which extracts columns of genes from supplementary tables. Genes are given as human symbols even where the study used another organism, and not in the table's order.

Column: pone.0028853.s002.xls-SD-unit_rearrangement-Unnamed_3
Caption: **Information S2**  Segmental duplication unit breakpoints and their associated duplicons. (XLS)  Click here for additional data file
Genes (749): MYH10, CSPP1, C2orf78, ANAPC1, IL6ST, CT47A11, TERT, ILRUN, NUTM2A, TMEM236, NNT, PALM2AKAP2, HEATR9, MAP4, PRAMEF11, RGPD1, PHKA1, HTR1E, SPTLC1, ZNF700, METTL8, USP18, SRGAP2B, GALNT10, PTPN20, THAP12, POTEA, NSMAF, SUZ12, LPA, IFNA14, ENTPD5, SP100, MRC1, CYP11A1, DMD, GPHN, ZNF493, MTR, TGM4, STK38L, C3orf70, SLC35F1, TAOK3, FAM25C, GGT5, ZNF208, SYNPR, ZDHHC15, METTL16, NUDCD3, CT47A10, HOMER1, GNAL, GXYLT2, RAB7A, STAG1, CT45A1, MDGA2, PRAMEF5, RGPD2, FAM90A7, FGF7, UGT2B7, DMBT1, ADARB2, GRAMD1C, PRAMEF9, CEP120, ABHD2, PLEKHA7, PKD1, DZIP1L, IKZF3, PNPLA8, AAK1, DOCK3, CPA6, GAGE12J, LRCH3, POLR2J3, DPH6, TEAD1, AGAP5, XPO5, PTPN9, TBC1D3, AP3S2, TRIM49D2, SNX16, ESCO1, TRMT5, BTBD1, DLGAP2, DAB1, NSD1, GOLGA6L9, MICAL3, RERE, INPP5B, SMN2, NOX1, FAM153A, GRHL2, POLB, PTPRD, USP6, CADPS2, TBC1D3B, TCF12, SHCBP1L, NCOR1, POTEG, KLHL12, TPST2, GGNBP2, TRIM64B, SEMA6D, SINHCAF, ZNF100, ZNF429, OR7E24, UGT2B11, SPPL2B, PPP2R2B, ABCG8, APLF, MELK, RSF1, POTED, HS3ST4, WDR47, SCFD2, NANOG, PARG, MYO10, PRB4, CERT1, NPEPPS, KIZ, FANK1, BMS1, USP17L2, FAM90A1, TM9SF3, AMBRA1, PHF14, ALKBH1, DEFB108B, BAGE3, KMT2C, GNA12, YAF2, RPH3AL, DCDC1, ME1, PPP2R5A, SHANK2, FAM110A, HMGN2, ZMYM4, HSPG2, HMGXB3, DGKI, RGPD3, MED30, PCDH15, FBXO25, MTUS2, ASNS, MLPH, GAB1, ALDH9A1, SSX3, RPTOR, TNKS, TLK2, INVS, MAP3K19, DACH1, RPS6KB1, ADK, ZEB1, FAM90A19, CSF1R, EIF4B, TPK1, FARS2, BFSP1, GOLGA2, SPDYE5, SPIN1, OCA2, TMX2, PHF20, GPC6, SIL1, POLA1, GNB1L, ASCC1, TUBB8, FTH1, ZFAND4, MGA, RPL10, HSPE1, BDKRB2, TESK2, LMF1, NBPF14, CYCS, SLAIN2, RBMY1F, ZNF705G, TRIM49, WDR25, GOLGA8A, RPL7L1, IGSF3, PRORP, NAALAD2, TET1, PPIA, TERF2, ZNG1B, KRT18, MRTFA, LSP1, ZNF738, RNF11, ANKRD30BL, GAGE1, C5orf34, TFDP1, SLC9A9, MSRB3, FMN1, HUWE1, WDHD1, SV2C, RPL39L, ZGRF1, D2HGDH, TPTE2, GAREM1, SNRPN, BCAS3, POLQ, ZNF253, AHNAK2, NDUFB6, SSX4B, GAGE10, ZNF318, MUC4, SPDYE8, GGACT, FUT8, XKR7, CEP128, PPM1G, FAM86B1, TRIP11, NT5C2, BCR, STRN, FAM25A, PTMA, EEA1, ZC3H6, SMN1, ZNF829, INPP5A, CCNY, CNTNAP3, ZNF107, OR11H2, ANKRD36B, RNF13, ZNG1F, OR4F16, ARMCX4, PTPDC1, ANKRD36, ZNF595, SPDYE3, QRSL1, MED6, CTAGE15, ZNF735, CTAGE6, RBL1, SMOC1, SVIL, BCAS4, ADIPOR2, MYRIP, CT47A4, CDC27, NBPF10, AHNAK, WHAMM, TRIM48, CDK5RAP2, NOMO3, RANBP2, GOLGA6B, ZNF440, ANXA2, LRRC37A2, RPL15, DACH2, GAGE13, SLC22A24, SSX7, ATXN1, ANKRD18A, HNRNPA1, PRB3, TTC28, NAALADL2, GPC5, PGM2L1, TBC1D3C, KLHL22, UNC93B1, GGTLC2, PRAMEF6, CTAGE1, ZNF91, LRP6, FAM90A10, PODXL, FAM107B, UBE2Q2, GOLGA6L1, TRAPPC6B, GAGE2A, PCDH11X, DHFR, OR5H15, CLIP1, IL7, UGT2B28, TMEM69, FAM86B2, TTBK2, RPS27A, KIF15, ZNF763, ABCC2, POLR2J2, CAP2, ANKS1B, MRPS31, MCTP1, LRRC37A, MUC12, ATP10D, GOLGA6D, EYA2, TAF4B, CMIP, WASHC2C, GOLGA8F, GCC2, KRTAP4-11, NBPF3, ZNF519, SPANXB1, RPL6, ZNF708, NUTM2D, DHDDS, PRAMEF20, ZNF81, PDZD2, CT47A7, FAM90A8, GLI3, PGAM1, HNRNPA1L2, SSX2, FLYWCH1, LRRC37B, NBPF1, CMTM8, POTEM, SEH1L, ZNF532, IFNA7, GOLGA6L10, PRB1, OR7A17, HPSE2, YWHAZ, CT45A5, IQSEC1, ARB2A, NIPBL, HSPD1, PAGE1, GGT1, FAM25G, DUX4, LCORL, ZNF705D, LIMS1, MUC17, ANKRD30A, TXNRD1, SSH2, IFNA16, PPFIBP1, FAM135A, ITSN2, MED16, PMS2, DTWD2, NAIP, HMGB1, ATG10, ZNF704, NMT2, SLC9B1, KRT8, DHX35, TRIM51, OR5H14, FAM168A, COL20A1, TMEM254, TBC1D3F, LMBRD1, CPED1, CTAGE4, SYT15, ZNF492, RCOR1, DYNC2H1, FOXD4L5, RPSA2, RAE1, PPIAL4G, CCDC7, VDAC1, ZNF563, AGAP6, ZNF99, CT47A8, FAM151B, GTF2IRD2, PRR11, FAM90A9, ANK2, FILIP1, NR3C1, GOLGA6L6, GPC3, RSL24D1, TRIM50, PRAMEF10, PPIAL4A, DEPDC1B, ZNF705A, DPY19L1, KCNG3, FAM90A14, SNTG1, KLF8, CHEK2, EEF1A1, KLHL29, CLEC2D, ULK4, ZNF717, AGBL4, POTEB, CACNA1C, EFCAB5, COBL, HERC2, GOLGA8G, PRPSAP1, NOS2, SPANXN1, ZNF236, GTF2I, CC2D2B, GAPVD1, TNRC6B, PPARD, OR4N2, ZNF714, HLA-F, CCDC144A, GPR176, TERF1, LRRC37A3, DNAAF9, ZNF860, PCCA, NBEA, FGF14, GCNT2, SFI1, MANBA, HNRNPA3, WDR33, RBMY1A1, MYO3B, AAMDC, PIGK, ACTN1, NF1, FANCD2, LINGO2, PLA2G10, PDE10A, NFIB, FRG1, IL1RAPL1, SLC16A2, DZIP1, GGTLC1, ANKRD30B, ASPM, PRR20A, HECTD4, ZNF737, VAT1L, GOLGA6C, TSPAN9, AQP7, ZNF430, TAFA2, INTS9, POLR1E, CNTN6, SUMO2, NBPF9, PXMP2, ATG7, ZNF716, SFT2D1, GOLGA6A, OIT3, PNLIPRP3, SSX1, TRIM43B, PAIP2B, NOMO1, CT47B1, NPIPB3, ZNF98, WASF3, ZNG1A, NEB, SLC4A5, VTI1A, OR4F21, OXR1, CT45A6, EFCAB6, ALG1L2, EFCAB3, PRB2, TBC1D3H, RGS7, ENPP3, COL23A1, ZNF506, RPSA, MPV17L, PLGLB2, PEAK1, LRBA, TAX1BP3, KALRN, JAK2, EIF5AL1, SRGAP2, MYCT1, USP32, FUT1, PRAMEF4, IFNA13, WASHC2A, FAM185A, WDR70, DDX10, OR11H1, SRR, RASSF5, BRCA1, MYO5B, HSF5, IL36G, RGPD6, SMG1, AXDND1, ASPH, AGAP9, CASS4, IPCEF1, PAN3, CHD6, ST13, SSX4, BRF1, LRRC28, IFNA10, LPIN1, CLEC6A, GAGE12D, POTEH, POTEE, PRR4, SPDYE6, MLH1, GLT8D2, CASK, IFNA4, AMMECR1, NSF, ASAH2, ZDHHC11, PROS1, STPG2, LCOR, RGPD4, DNAH5, ZNF431, GLDC, IFNA17, RAB40B, RASA4, AEBP2, WDR89, PRAMEF15, SLC7A14, UPK3B, NGLY1, SSX5, KLRC1, POTEC, NBEAL1, ATP7A, ASAH2B, IFT46, TMEM150C, TSBP1, RPS3A, PTPRN2, DPY19L2, AGAP4, ERBB4, TMEM132D, LAMA3, VPS53, E2F6, UBE2V1, SIN3A, ZNF681, NBPF15, SSX2B, CDH12, CFAP47, RBFOX2, ZNF254, RGPD5, ZNF676, ZNF439, PPP4R2, FHIT, MEI1, PCMTD1, ZNF679, RAD51B, PDE4D, ZNF626, PPIAL4E, NUP107, UNC5A, PEMT, KIAA1958, IFNA21, RPL23A, ZNF92, HMGN1, NHSL2, POTEF, STIM1, ABHD12, ADGRD1, PLEKHA6, ANKRD55, COMMD10, FAR2, GOLGA8B, SHOC2, SCN8A, HYCC2, SGK1, SCAPER, PLCZ1, HSPA4L, NBPF11, SET, KRTAP4-8, ZNF44, SPECC1L, TENM2, DTL, TH, SHLD2, CLEC16A, UGGT2, OR4N5, GAGE8, GPCPD1, ACOXL, UGT2B10, TMEM131, AFF3, SPIDR, SUFU, ABCB1, ZNF736, WNK3, MTHFD1L, OR7A10, WDR27, RGPD8, JMY, CAMKMT, TMEM70, NEBL, CDH17, NPM1, MGST2, ZNF609, ANKRD20A1, ZNF93, MAPKAP1, BAIAP2L1, KATNAL2, ZNF479, TJP1
